Paper: PMC7835376 (part 1 of 6)
Gene lists read by software from the paper's tables and supplementary files (Rummagene). Names were converted to human gene symbols, whatever the organism studied; row order is not kept.

Column: 41467_2020_20765_MOESM10_ESM.xlsx-Sheet1-HGMD_gene
Caption: 2019 version and found 699 noncoding disease mutations within 318 RELA peaks (Supplementary Dataset **7**)  Supplementary Data 7
Genes (1018): GNB5, RB1, TGFBR2, IL6, CCT7, FN3K, CLEC1A, XPC, F12, CYP2F1, CTBP2, ATG7, CLPP, ROBO3, KLF2, FOXP1, GNPTAB, XBP1, C12orf57, HMGCL, NAV2, MYBBP1A, SIRT1, SORL1, POR, ABCG1, PBX3, TNFSF15, AIMP2, ALDH7A1, NR3C1, HLA-A, THBS3, PILRA, CISH, FZD6, EARS2, PNKP, PEAR1, CYBA, FEN1, TBC1D7, PTCH1, GUCY2D, DCPS, ATOH7, TBC1D1, PPP1R12A, CACNA1A, PDE4DIP, BCDIN3D, MPP4, HMBS, CHMP4B, APC, COG8, LAGE3, GADD45B, NIPAL4, FNDC3B, CDK12, DIAPH3, DDAH1, SEPSECS, AGPAT2, INSIG2, LIPG, PEX6, UBQLN2, EPB41, PMP22, IL6R, CNGB1, TACSTD2, MYO5A, PTPN1, MTR, HBS1L, ARHGAP19, SUFU, GFM1, SYNGAP1, TMC4, CFLAR, EXOC7, MOV10, PMS2, POMP, GNS, IFNGR1, DMRT1, TTC19, DNAI1, CTSC, FADS2, EFTUD2, RPF1, NFKB2, TXNRD2, GINS1, NMNAT1, CHST14, FLOT1, CEP41, CTSK, BBS10, MTHFR, ACE, TLK2, GALT, TNFAIP2, DDAH2, CASK, PSMB8, NPC2, GSN, HLA-DPB1, STAT5B, LMOD3, CTR9, HEY1, CCL5, AMACR, FN1, ZEB2, JAG1, APRT, SDR9C7, MMP2, RXYLT1, TCTN1, ZMPSTE24, UQCC3, ERAP1, HINT1, CYB5A, HNRNPU, ADRB2, RPL10, SIRT2, CTHRC1, DAAM1, CASP8, CHM, EPG5, CDA, ZFP36L2, NR1H3, COLGALT1, ACTG1, YWHAG, COL3A1, ACAD9, MIF, FTO, DNAAF19, DOCK4, SCNN1A, HHIP, SLC6A4, GTF2H1, STX3, G6PD, KLF6, NFIA, ARID2, DYNC2I2, MYC, BDNF, F3, FKRP, DEPDC5, CFC1, WDR19, PIGC, PLTP, NDUFS2, TSLP, TMEM94, GIPR, TMPRSS6, NRAS, TANGO2, NOP14, ADPRH, CAPN1, PRKAG2, SP110, CHEK2, UBE2B, HLA-F, PRMT7, ISCA2, SGSH, IFT140, UFM1, TMF1, GRN, CDH13, IFITM3, BMP1, ATR, IL11RA, KIF1B, SLC25A46, GP1BB, EXOSC3, COMT, DDX59, ABHD5, CD163L1, SDCCAG8, F2R, RNLS, GPR143, ABCA7, RARS2, RPS7, HIKESHI, LY6K, TTLL5, BTC, DAB2, ATM, HLA-C, MAN2B1, CD207, AIRE, TK2, ISLR2, DHTKD1, NECAP2, TGFB2, CCBE1, CAST, PROCR, DDX3X, TJP2, FLNB, JMJD1C, TMEM70, HPS4, BAD, CELSR3, GPX1, SMAD3, POLG, ADGRE1, MTX1, PCCA, DAPK1, SYNPO, TBXA2R, PRKRA, GMIP, CYP39A1, GATA6, CYB5R3, RPGR, IFRD1, RPL31, PSMD5, GAS2L1, ELL2, MMP14, LMNA, NR4A2, ERCC6, DCAKD, EIF2AK4, DCAF13, RPIA, CDKN2B, COL17A1, YWHAE, RIPOR1, NUDT19, AMT, CXCL8, IFT43, RASA1, ITGAM, ROPN1L, ASAH1, METTL26, NPTN, RAB27A, HSPA1A, BMP2, RPSA, EYS, ADRA2A, HSPB1, SMPD1, ATP8B1, GATA3, ATG5, PANK2, TRAPPC9, TBX2, CLU, RAD51C, GGH, QDPR, SPARC, NDUFA13, RDH10, MUTYH, SLC2A1, SLC33A1, CD40, RIGI, ADH5, MED12, CAT, MGP, PTPN4, SAT1, PIGP, HTRA1, ANK2, SCN10A, IGHMBP2, GAMT, CDK4, PRDM5, FNIP1, NFIB, TYMP, SKIL, CDC45, POMGNT1, TEF, GLIS3, SLC2A9, AAGAB, INF2, RDH5, NOS3, GLDC, TMC6, BMPR2, TCHH, FANCL, TTC7A, GPHN, TGIF1, AHCTF1, BACE2, PLAT, HAND2, SLC16A1, RCAN1, TRIM22, HIF1AN, PPP1R15B, SAA1, STAT3, UNC13D, CSTB, POGLUT1, PRPF4, KLLN, PSEN1, AR, DPH1, PSAP, POLD1, SOD1, PNPLA2, MESP1, MPV17, NBN, GPD1L, ADAM9, CLCN2, LAMB3, ENO1, ALMS1, PSMB9, ACADVL, CYC1, SPG7, MICB, ADSL, BCL10, CDC25A, MDM2, SIX4, KIF5B, BHLHE41, RAB29, PRKAR1A, ARL6IP5, DPYD, MCM3AP, S1PR1, TXNL4A, MCIDAS, FCN3, SLC26A4, UROD, NDUFA11, CYP2R1, PCTP, PMVK, NBEAL2, TGFBI, IBA57, CAPZA1, SATB2, LDLR, SPG11, NEB, FAS, HLA-B, MCCC1, SOX17, SLC35A2, COL7A1, AKR1B1, ERCC1, CLN6, LEP, PGS1, FERMT3, PICALM, PFN1, PARK7, MRPS35, GNPAT, RNASET2, S100B, ADGRL1, IRF5, MERTK, TLR4, RET, NCOA7, IFNAR1, SOCS3, ETV6, KRT7, IRS2, CLMP, BST2, ANGPTL4, HSP90AB1, P2RX4, SERPIND1, RAB11A, ABR, CCL2, RPL10A, THG1L, ACVRL1, NRXN3, VMA12, DOCK6, RTN3, PMM2, NLRC5, VHL, VWF, TDP2, KIF11, ESR1, MYO15A, RAC1, FBN1, CALM1, WHR1, BARD1, BRCA1, FIG4, LRBA, MID1, SELE, SLC25A11, FAM24B, PEX16, PTPRK, RASGRP3, CAMTA2, BACH2, ANTXR2, SLC39A6, TRAF3IP2, SERPINE1, PPA2, SMN1, CDH23, JAK3, UBR1, EFHC1, AHCY, NR2F2, SBF2, SH3TC2, HBA2, RAD51D, PPARGC1B, CST3, LTBP4, TP53, IRAK3, CREB1, WDR1, CISD2, MEIS2, MMP9, PTGS2, IGF1R, SLC4A7, GLA, DNAH1, ADAMTSL4, SMARCAL1, GCDH, HNRNPA0, PDK3, FRMD3, GAD1, MINDY3, MTOR, RTEL1, CANT1, ILDR1, KCNH2, PIM3, PAX8, THAP1, SPR, CDKN1B, FZD4, ROBO4, SNAP25, GGCX, LAMA2, IL10RA, MSX1, VIM, TCN2, KLB, CYP27B1, WDR36, TCTN3, PPARG, DENND5A, CTSA, AP4B1, OSGEP, SLC17A9, ITPR3, ICAM4, IER3IP1, ACBD6, IFT122, TMEM67, TEX15, C3, COL9A3, MOCS2, SLC25A4, GDF3, MCCC2, KL, NEK8, SMAD7, TFAP2A, JAGN1, KDR, POFUT1, GDF15, PPP1R3C, SLC12A3, BTD, PTGS1, KXD1, LOXL3, ARID1A, HYOU1, TREX1, DDX6, NEU1, B2M, PSMC3IP, LAMB2, CHI3L1, ACAA1, ACKR1, SLC7A5, CILK1, ACBD5, IKBKE, NEIL2, FANCB, HGSNAT, CMKLR2, TSPYL1, IGFBP7, ITGB3, NPHP1, RB1CC1, CASP3, FOXC2, TUBG1, LTA, GPN1, ACADM, ALOXE3, IL2RA, SIX5, EPHA2, H4C9, SLC15A4, CHCHD10, SDHAF1, CHST3, PNPLA1, ENG, JCAD, RHCE, EDN1, RBM15B, PDGFRA, MBOAT7, DLL4, SLC35D1, AGA, IFIH1, GMPPB, THBD, KMT2D, CCNL1, CACNA1F, NDUFA12, TUBB, PTS, RFC2, WDR26, EPHA1, FTH1, ICAM1, PDGFB, PYCR2, PARN, BNIP1, MAEA, TPM1, NFE2L2, FDFT1, EPS8L2, SLC26A2, MIB1, GJC3, FGFR1, NAPSA, RP9, CCDC39, PIGM, COA7, DARS2, GORAB, LAMA3, GJB2, NFKB1, CXCL5, AGER, MINDY2, FECH, ITGA8, ANXA5, PIEZO1, SLC40A1, ATF6, ABCB1, THBS1, MRPL3, ALCAM, SLFN5, STAR, TFAM, NTHL1, BUB3, CLN5, OXCT1, POMT1, MFSD8, ABCB11, PRSS56, ORMDL3, BRCA2, MT2A, NR2F1, TIMP2, RAB3GAP1, MPL, VPS53, HMOX2, CLPTM1, AAAS, GTF2E1, MAML1, SHBG, SLCO2A1, DCAF4, IL32, LTBP3, LAMC2, CEP83, TNFAIP3, CTC1, CD55, ANKRD26, WDR35, LAMB1, PLEKHG7, PNKD, MTHFS, ABCA1, FLII, OPA3, EPHB4, GLB1, B3GALNT2, MSRB3, VSX1, CXCL10, TAL1, PTEN, MSH6, CDSN, SLCO1B3, FKBP10, WARS2, HK1, NFKBIE, NFKBIA, CDKN1C, ZNF341, VCAM1, ZNHIT3, RILPL2, UTP6, PEX7, SLC25A20, FOXC1, CTNS, SOD2, EXT1, EGFL7, XRCC1, ALG2, FLT1, RP2, NDUFS7, ST3GAL5, CCNO, ABCC6, ANK1, PLEC, RRAS, GNAL, ABCG2, SLC52A2, MTHFD1, PAPSS2, SLC30A3, ALG14, RAD51B, IRF1, TOPORS, ACADSB, STXBP1, HIBCH, VCL, YARS2, HMGA1, MGME1, FDX2, MARS2, CFH, HDAC8, EIF4G2, FSCN2, SLC39A8, GATA4, STAP2, IL2RG, ARID1B, FGF2, CNTNAP1, ACTB, HTRA2, NDUFAF4, PRPF8, CDC6, BRAF, EHD1, MPLKIP, SHH, ZYX, IL7, IKZF3, ARHGEF2, TBX1, ZNF469, RRM2B, ACER3, ODC1, RPS19, GDF5, UNC80, MTMR3, ATP7B, GCKR, RNF168, IL13, SEMA4A, HSPA8, ASXL1, EVC2, MCL1, PITX2, DNAAF2, CCN2, IL1R1, CLDN14, MAGI2, ADA, NSMF, CRPPA, TPRN, SYNE1, TRIB1, BCKDHB, MOGS, ARFGEF2, VPS33B, CBR3, NOG, ARMC5, NFIX, IQSEC2, POLR3A, JAK2, PPIB, ETFA, PGAM2, HADH, NAA10, SBDS, P3H1, GFAP, MESP2, TTC21B, HTR2B, RPS6KA3, TRPM4, PANX1, SCUBE3, G6PC3, ADAM10, ETHE1, B3GAT3, SDHD, ATP6V0A2, TMEM127, WNT10A, GUSB, ABCA4, NF2, MAX, RPL5, EDNRB, LIPA, TEDC1, CIMIP2A, P2RX7, RGS2, SLC25A26, HLX, STK11, AGRP, ABCC3, RSL24D1, SFXN4, HOXA1, LTK, FRMD6, TCF4, CAV1, YARS1, DDB2, BLK, EGLN1, TSPAN31, TXNDC15, FXN, MPZ, ART4, TNFSF18, PDE7B, UCP2, GSK3B, INPP5E, SUCLG1, GCH1, CFAP418, HSPA1B, ANKRD1, KIF7, GNPTG, STAT1, APOA1, ZFPM1, PTPN11, RRAGC, LMAN1, GDAP1, DHH, PPOX, COXFA4, GATA2, JUN, NDUFA2, RIT1, DUSP1, RAVER1, SREBF1, LTBP2, EPAS1, SETD2, TPM2, HEXA, SQSTM1, TGFB1, TOR1AIP1, MDC1, EVC, WNT10B, PIGL, UBA2, SIRT3, KIT, NFKBIL1, FTL, ACTN1, KCNQ1, MFRP, STRA6, TENT5A, PMS1, PTGES, SEC23B, ALOX12B, GHRHR, ADAMTS17, CAPN12, NQO2, KLF10, SUCO, CPOX, RUNX1, CKB, DGUOK, SUMF1, CP, ACTRT3, SPINK5, ATP6V1A, TRMU, TFF1, CD46, ZFP36, DKK1, SLC2A10, LMOD1, FDXR, APEX1, COL11A2, DNAJB6, HEXB, ATP2A2, DNAJC21, HSPD1, ADAR, TAPBP, ADGRG1, IKBKG, LZTR1, MYO1E, SNRPE, VMA22, FABP4, RARS1, MAP3K1, CHD7, COLEC10, PLPP3, ZFYVE26, MYPN, DUOXA2, GIMAP8, ALG1, DIAPH1, PPCS, ANXA11, TRPM1, PALB2, TPP1, PHYH, SGCE, RTN2, ATP8B3, PRDM8, GSS

Column: 41467_2020_20765_MOESM8_ESM.xlsx-RT-qPCR_expression_primers-Name
Caption: Trizol Reagent (Thermo Fisher Scientific) as per manufacturer’s instruction. Reverse transcription was performed with 0.**5**  Supplementary Data 5
Genes (19): ZSWIM4, PRKACA, SAMD1, ASF1B, ADGRL1, CCL1, CC2D1A, CCL11, CCL13, DCAF15, CCL8, PLK2, IL27RA, TBP, CCL2, MRI1, CCL7, YJU2B, GAPDH

Column: 41467_2020_20765_MOESM13_ESM.xlsx-Supplementary_Figure_6-CCDC130
Genes (9): NANOS3, PRKACA, SAMD1, MRI1, ADGRL1, DCAF15, CC2D1A, ASF1B, ZSWIM4

Column: 41467_2020_20765_MOESM6_ESM.xlsx-Mode_P2-Ontology
Caption: species using comparisons of RELA ChIP-seq and ATAC-seq data from mouse and cow (Fig. **3**)  Supplementary Data 3
Genes (529): RIPK2, IL20RB, PLA2G4C, QPCT, LAMC1, CUBN, SLC17A5, HYAL2, QRFP, TANC1, EVA1B, HSPA9, GPBP1, SMAD3, SLC16A7, SH3RF2, GLIS3, ZNF678, LYRM1, RAB27B, EEF1A1, CD9, COL6A3, IMMP2L, DDI1, SH3PXD2A, PABPC1, PRICKLE2, CCL22, FAM124B, TRIM56, DDC, PMS2, JAG1, USP44, ETS1, PODXL, CACNA1A, FIGNL1, ZNF354A, DNER, SLC38A2, SOCS6, RPRD1B, ENPEP, OSBPL6, ADAMTSL1, SH3BP4, DENND3, APCDD1, DNAH5, RUNX2, ARHGAP24, MAST3, MIER3, YIPF5, KITLG, DDIT4, TNFSF15, PID1, RLBP1, STARD4, IRAK2, PDGFB, BANP, ATP13A3, NECAP2, DOCK9, COBL, RND3, CD46, PLXNA1, ATP6V1A, PHC2, ZNF827, PANX1, LIMS1, KRR1, TNRC6C, NAPG, ARPC1B, RGS6, B4GALT5, NPIPB11, HYI, UBE2E2, SENP8, ATP11B, SMAD1, NAV2, NCK1, KLF14, ABLIM2, ACSM6, STEAP1B, PRKCH, NREP, PTGIS, TM9SF4, IDO2, NNMT, IL1A, TNFRSF10C, RPS3, FNBP1L, TNFRSF10B, FOXO1, TNFRSF10A, FBXO31, CNTNAP3B, DOCK4, NANOS3, ADGRF5, IFNGR1, AFAP1, POU6F2, BACC1, RAPGEF5, CCL20, PITPNA, ZNF658, SOX2, POLA2, EMC8, TK2, TEAD1, ABLIM3, TBC1D2B, FLT1, EGFR, ANXA2, GNA12, DCUN1D3, PLXNA4, ADAMTS7, ABHD2, SMCO2, THSD4, BUD31, SQSTM1, ZFPM2, CCN2, CREB1, PRKRA, SDCBP, TMEM184B, TSPAN18, CTRB1, DDX60, TBC1D5, HPCAL1, SOX17, DST, OR10J1, GON4L, MAFB, ENPP6, KCNB1, AMZ1, SLFN11, H3-5, AAGAB, AK9, TMEM170B, ATG7, STN1, NEDD1, MYO18B, SF3A2, RAP2B, KDM1A, ARFRP1, TRPM3, RHBDF2, BCAR1, PAN3, BIRC2, KCNJ1, TRMT5, NSFL1C, NADSYN1, COX4I2, CDNF, GRB10, P2RX4, GJA1, YME1L1, KLF10, VWF, CDC42EP2, RELL1, NTN4, DOCK10, LAT, TRIO, DNAJB12, GJA5, LARS1, CDC42SE2, THBS1, CCNL1, PIEZO2, CRYAA, MAP3K1, UBE2E1, PTX3, GJA8, ZBTB16, BMP4, SLC35A5, IL1B, KIAA1586, LRATD2, GNA15, HSF2, PLAGL2, IZUMO1R, TRAPPC3, ARHGEF26, DOT1L, SPATA31A6, KIF2C, RBFOX2, UGT2A1, TMEM53, FBLIM1, RAPGEF4, CCDC80, MMAA, MMADHC, ID1, NFATC2, ZSWIM4, SLC9A8, GOLGA7B, BMAL1, TCIM, IRF2, AZIN1, SETBP1, PRL, POLG2, KIF13A, PLLP, TBX18, PTPRF, ASAP2, HS3ST1, MALL, GPR88, MASTL, RBL2, ADGRF1, CD34, COPS8, PNMA1, USP40, PHLDA1, FAIM2, BCAS1, OR6T1, EPN2, HS1BP3, MOXD1, MAPK10, A3GALT2, ZNF621, MAP3K7CL, SSH1, NBPF1, FAM50B, EHD4, ACKR3, TMCC2, LINGO1, PSAPL1, TBC1D22A, ZNF574, RRM2, CCZ1, MEF2C, METTL4, XXYLT1, MTMR10, TXNDC5, PRR3, SNTB2, CLK4, CD82, DCTD, FGD6, ELFN2, PTK2, CERK, CHD9, SYNPO, CYP26A1, FRMD4A, DIPK2A, NSMAF, NDST1, LAMC2, DAAM1, IL6ST, SOX7, COX4I1, FBXO11, B3GNT6, DAP3, ACOXL, PLK2, CTNNB1, HDAC9, LRIG3, GDPD5, TRIB1, CAMK1D, NFKBIL1, LCK, CYP17A1, RANBP2, ABL1, AFAP1L1, CYTH4, TATDN2, U2AF1, CCDC3, JUN, RPL3, CCBE1, DLGAP1, ADTRP, SGIP1, NUP153, RAPGEF6, ZFP36L1, VEGFA, AANAT, GIMAP6, MAP3K20, HLX, FOXN2, TRPM1, CDC50B, SERAC1, SLC15A1, TNFAIP3, BEAN1, EFCAB13, PXDC1, CDC5L, BCDIN3D, BCAR3, ASIC2, VCAM1, IL32, NUP160, ZNF469, LANCL2, TPM1, CTNNA1, KLF7, RBM17, ZNF217, S1PR4, HMGA2, PTPRJ, MINAR1, ATP5PF, TNFSF8, CTXN3, DDX60L, MTHFS, NR2C1, RAD51B, BACH1, KLHL42, PDLIM1, SGCE, VGLL4, GRAP, RFX3, TNFRSF6B, SPTBN5, PDE4B, SYNJ2, EGFL7, SYT1, SEC14L1, DYNC2H1, CDK17, DAW1, KRTAP5-7, TBL1XR1, MRPL15, PNRC1, IER2, RHOB, TMEM44, FLRT2, POU2F2, HLA-E, MKLN1, APPL2, CEMIP2, ADAMTS9, CDKAL1, MIDEAS, MED30, EXOC6, PITX2, CLDN22, SLC12A2, LCP2, SPEN, EXT1, WDSUB1, SLFN5, PUM3, OLIG3, LIPG, CUL3, WBP1L, YWHAZ, SEZ6L, MRPS18A, PAWR, INO80C, DPF3, VAPA, SAMD4A, RAB14, DDHD1, ACER3, GNAI2, FOXI1, CASD1, LSG1, GIMAP4, FOXL1, EPHB2, TGIF1, PLCL2, AKR1E2, BCL2L11, BCL3, RAB44, LMAN1, LIMS3, FOXB1, CCL2, CDC42EP3, MAFF, TEX2, TGM2, TLN2, TWIST1, COG6, CEACAM19, ARRDC2, FLI1, GCH1, PFKFB3, BCL6B, ITGB1BP1, DYNLT4, DGKD, RHOBTB2, CDC42BPA, CAMKK2, TMEM161B, CHRNB4, CORO1C, APOL3, OR10S1, RASGRP1, DUSP6, FGGY, KLF6, SOX4, CEP162, DBX1, KCNG1, GSN, SLC38A4, ACAA2, KCTD16, LSMEM2, SH3GL2, TCF4, CRTAC1, BLOC1S5, GPR135, ZC3H15, ACTBL2, STK40, SPP2, RSU1, HDAC1, APP, SULT1B1, SPATA31A7, OR6J1, GRAMD1C, HHEX, LRP12, LIG1, ZNF396, NUAK1, ITGAV, SERPINE1, BICD1, MYOF, HIF1A, CEACAM16, DUSP10, CPNE5, RALA, SLC43A2, ZBTB24, CHCHD6, MICAL2, ARL4C, NUAK2, PTHLH, COLGALT1, LTA, OXA1L, TNFRSF10D

Column: 41467_2020_20765_MOESM6_ESM.xlsx-Mode_P3-Ontology
Caption: species using comparisons of RELA ChIP-seq and ATAC-seq data from mouse and cow (Fig. **3**)  Supplementary Data 3
Genes (188): SMNDC1, BIRC3, DOCK10, F2RL1, RGS3, NR5A2, SLC35B2, ZBTB16, MEAK7, NR2F2, SYS1, NRIP1, CXCL2, CMIP, TNIP1, SKIDA1, SP140L, IL6ST, ADCY10, GPHRB, TICAM1, RTRAF, PTMA, CNGA3, P2RY6, S100Z, TMEM131, TNFSF18, BMP2, SLC25A47, ZFP36L2, ARSG, FLT1, MPZL1, RND3, TMEM156, PPP1R15B, RFX3, ABCG1, NFKBIE, ART4, MAPKAP1, NAA20, KHDRBS1, ACE2, MKI67, NEBL, WASF2, RPUSD4, KCMF1, IFNGR1, PLA2G4C, GYPC, TDRD5, BIN1, CDK6, SPTBN5, RNF216, PTP4A2, PRKD2, DUSP5, EML6, F2R, ICAM1, NID2, HAAO, ANGPTL2, NR2F1, COTL1, CXCL1, TRIM8, ARRDC4, TNFSF10, BHLHA15, NRCAM, MPC1, SMCO3, F2RL2, CDON, WARS1, ANKDD1A, ARHGEF17, NMUR1, EPHB4, ITPKB, NUCB1, LTBP1, SP100, RIN2, LAMB4, EHD4, PSMG1, ZNF469, PTPRC, NBPF11, PLXND1, CNGB1, ASIC2, DHDH, JADE2, NCEH1, PTGR3, FOXC1, NRG1, ATG7, MMADHC, FERMT1, RBM48, GPR3, SIK2, ZNF32, SESN1, FKRP, PLCG2, WDSUB1, TFF3, TENT4A, TECPR1, AREG, RIPOR1, SPTBN1, PPP2R1B, JAZF1, RASGRP3, TEAD1, CTCF, PAN3, TMCC1, RPS6KA2, PTGER4, PIK3C2B, KIFC3, BBC3, TAX1BP1, TNFSF4, TMSB10, SAR1B, KLHL5, WRAP53, ETS2, FSCN1, CCL2, CTNS, MAMDC2, SAMSN1, TAX1BP3, NFKB2, SCAF8, PTPRE, PIR, CXCL12, ZNF407, REL, FOXO3, HSPG2, VGLL4, CFAP95, MCCC1, SUFU, CUL3, BANP, PUM3, NFKBIA, CELA3B, TP53, ZNF618, HTR3A, ADCY2, FAM163A, RALGPS1, DAB2, VWCE, MEOX1, CNKSR3, LAMP3, BMAL1, OLIG3, TANC1, TIFA, ZNF605, ETV4, ADA, PSEN2, GAPVD1, SH3RF3, GMDS, SAE1, PKIG

Column: 41467_2020_20765_MOESM6_ESM.xlsx-C_closed_4hr_poised-Ontology
Caption: species using comparisons of RELA ChIP-seq and ATAC-seq data from mouse and cow (Fig. **3**)  Supplementary Data 3
Genes (1257): BNIP2, AFF3, SLC6A4, RTRAF, HLA-E, GNG7, CLYBL, RNF38, ARHGAP23, IL15, CSF1, PITPNC1, POU3F3, BANK1, CDYL, KCNN4, RNF220, TP53I11, SLC24A2, SHH, MRGBP, BHLHE23, ECI2, MUC8, PTPN1, MTMR14, TNFRSF25, RAX, FUCA1, MPEG1, SOCS7, RHEX, ZFP1, PITRM1, DLX6, RGL3, FGF5, GPR160, ABCA3, TPGS2, KCNJ10, NT5DC4, PIK3CD, SELE, LBX1, PHLDA3, FECH, ETV7, NSRP1, SS18, SLCO3A1, ZNF627, CRABP2, EIF3CL, FYN, NSG1, ERMARD, ASAP3, KCNN2, CTDP1, BHLHA9, FBLN2, FOXP4, THAP12, GTF3C4, TRIM43, MMP24, AMZ2, DTL, FABP4, RHEB, MTSS1, CARTPT, TBC1D16, CBX6, MUC4, NDUFA8, HES1, SERPINE3, IYD, CCL24, CAMK1G, CDK5R2, CDH22, DYSF, ATP6V1E2, FOXD4, FOXC1, PLXNA1, P2RX2, FAM241B, H4C6, HES3, ACSS2, FOXD1, BMI1, CCDC33, MSC, SLC25A17, MS4A10, CALHM1, TIGD6, LMAN2L, SDC1, SRCIN1, NOM1, RORA, SNX9, UXS1, RPN1, MORF4L1, HAND2, EML4, RPUSD2, HIVEP3, TMPRSS12, PAIP2B, SLC44A3, GAS2L2, ZMIZ1, ADAMTSL5, A1BG, DLX3, IRF2BP2, CPA1, FOXD4L6, PLXNA2, MYH11, LGALS8, CA11, CD276, RPRD1A, STK3, SLC12A2, KCNV2, PRDX5, PTTG1IP, ARHGEF11, GPR162, NMNAT1, HIF3A, DLX2, ICAM5, PIEZO2, MYCN, KRT32, HOXC4, SLC9A3, ABCA4, CROCC, NCR2, WFS1, VGLL2, AHI1, FRMD4B, CLDN6, CRLF3, INPP5A, COL18A1, ERG28, DIPK1A, CRYAA, IP6K3, MAN1C1, PRRC1, HSPA12A, TBC1D21, ART5, EIF4E1B, GPR42, CYRIA, BCAS4, HDAC9, FOXI1, NKX3-1, CRACR2A, FCGR1A, CALHM6, TSPAN18, ZDHHC14, POU3F2, SELL, PITX2, SBK1, CACNA1G, CHIC2, MUC6, PAPLN, ST3GAL4, GSX2, RGS6, NFATC4, GP9, BCL11A, SLCO6A1, TMOD2, LONRF1, NTN3, PALM, NR1H4, APOBEC3B, MIPOL1, SCRG1, ARHGAP8, TMEM184A, NOL10, PDGFA, SLC18A3, TBX4, ABCA1, TSPYL6, CATSPER4, COL6A3, OSTM1, MCF2L, CD82, IGDCC3, RASSF5, ZNF705B, DDIT4, SMUG1, PTP4A3, FSTL3, ADAMTSL2, CNIH1, DNAJC27, ADAR, MAP1B, APOL3, FRAT1, DUSP10, LHFPL3, TCF15, TLE3, MNX1, CNTNAP3, IRF8, GALNT1, LIF, SOX13, FCGR2A, FGL2, COPS8, UCK2, NFKB2, SIGLEC14, PTPRS, CARMIL3, CACNA1C, DPF3, NCOR2, TCF3, MYH10, SFMBT1, FGF18, CUX1, PGAM2, WRN, ZBTB42, KLHL17, RCOR1, SPATA32, VSNL1, KLF6, DLX5, AOC1, HAND1, CRHR1, CYS1, XKR6, KIF12, ESPN, RABIF, CBX4, IL2RB, SLC25A10, NKX6-3, SULF2, UBE2J1, EGFL7, CCL26, METRNL, EDARADD, SYPL2, PPP1R3B, LRPAP1, PNPLA1, SLC35F6, CCR7, HAS3, RBP7, AVP, AK2, IKZF3, PPP1R2, RGS20, DISP3, ZNF385C, HNF1B, LRRC26, LAMA1, RPA1, NFKBID, TSSK3, RYBP, PACSIN1, LHX3, DRC7, ELFN1, TMPRSS9, EDNRA, ZNF683, TMEM100, RND1, DISP1, TBX3, CASS4, ATP6V1G1, FGF12, PTGS1, KALRN, ADCY3, POGK, ST14, G0S2, CD70, SPRED2, PAK4, GP1BB, ICOSLG, EPHA4, SNX18, SLC30A3, SGSM1, NOL11, TCHH, STMN3, MCM3, ZNF469, VGF, RPS6KA4, ANO1, CCDC86, SNAI3, HABP4, PRAC1, CHMP3, SGSH, SIX1, GCGR, CBX7, PEBP4, LSM7, RPS10, PPP2R5A, TNS4, FABP12, PLAAT1, TBX1, TNFRSF11A, SLC49A3, P2RX1, SFRP1, GATA2, CASZ1, PAX6, ASIC2, SLC22A12, DLK1, GAS2L3, GNG2, KAT7, NOTCH1, INSIG1, RHBDD3, MED13L, DNAH17, VANGL2, CEP85, CD93, MLN, TMEM174, H1-0, EPB41L4B, GATB, SLC26A4, NLK, DNAI1, SCGB1A1, PCGF1, PANK4, NCF4, ABCC11, KCNG1, TINAGL1, ZNF184, INTS10, CBX8, SPTBN1, ABHD16B, VASH1, EPHB2, FBXO31, CHI3L1, PEAR1, MDH2, TRAF3IP2, PREP, SMAD3, RBM15, CADM1, HSPB3, GNLY, BRPF1, BBOX1, BIRC7, INSRR, AIPL1, PSMB9, MN1, TRAF3, EIF2D, ELOVL7, MMP9, SIRPB1, UBASH3A, GATD3, SLC39A8, PLEKHF2, GPAT4, FOS, TBX2, CERS4, MLLT3, DACH1, TCHHL1, TNFRSF12A, RASAL3, GRIK3, NCOA3, NKX1-1, NFATC1, BCL2L14, APOD, TCEA1, ZFP36L2, SLC6A17, HLA-G, HLA-DMB, SORCS2, PGPEP1L, C14orf180, DEFB130A, ONECUT2, FGFR3, KCNIP2, DDN, CA4, SHF, PTCH1, SPINT1, CPNE7, TNNI1, EDN2, TMEM45A, ZNF823, GPR25, ARRDC3, ERCC6L2, LETM1, AXIN2, CCND2, LRTM2, NCKAP5, SIRPG, PRSS12, SH2D2A, CLEC10A, TMOD1, TBC1D7, SUMO4, CDC50B, POLR2E, PRDM1, KLF4, TMEM161B, CSF1R, FEV, AIFM2, SP140L, NSD2, PITPNB, PSD2, CYP27B1, LFNG, KIAA0513, CYP27A1, MARVELD1, LBX2, ST8SIA2, PRSS55, KRTAP5-5, COPRS, MPRIP, NTNG1, ARHGAP40, TWIST1, FBXL4, NBPF15, NKX3-2, MEIS1, TPRA1, EFCC1, RTKN, HCST, CBLN1, RASD2, TLR5, SUSD4, PRKAG3, NXT1, MMP28, CDON, SYT14, TRPV4, NPHP3, NXPH3, MAL, VRTN, SIM2, MMP17, HSPA6, DSP, SDC3, RIPK3, RNASEH2B, ZNF195, RSPH1, TBX5, GBX2, FHOD3, TMPRSS2, PRB2, HOXB9, IFNLR1, PRDM6, RDH8, BSPRY, ARV1, SLC9A1, RAP1GAP, GNAL, DRGX, FGFR4, BEGAIN, MYL3, TRMT5, CUEDC2, CPXM1, SIX3, COL16A1, STRIP2, CTAGE1, BACH2, ATOH8, LCN10, BTRC, UNCX, SMIM23, AMBP, PPP1R37, KDM4B, IL15RA, TPBGL, FAM53A, DCHS2, ADGRV1, PROK2, SLC20A1, SIX2, RHBDL3, MMAB, KEAP1, ADGRG7, NPPC, SYNC, EBF2, TMEM247, B4GALNT1, CHRNB1, LAPTM4A, MCIDAS, EIF4B, SFMBT2, CMC1, BANP, COL5A3, C6orf15, BICD1, JAKMIP1, NINJ2, BET1, FCRLB, RGS9, CLSTN1, ZNF521, TTLL9, SDC2, DUSP4, HP1BP3, NFATC2, BRD9, MCM5, ANKRD36C, HSD3B1, CPAMD8, CLPS, RHOU, OXT, ADCYAP1R1, HELT, RTN4RL1, ALOXE3, WNT7B, LYPD5, ISLR, ETV3L, TMEM250, KIRREL3, UTS2R, TGM2, TYMP, HERPUD1, TRIM67, RNF187, NAT16, CPQ, TTLL8, PRKAG2, DIO2, WNT11, CBFA2T3, CYP3A5, INSR, CSGALNACT1, OVGP1, DCLRE1A, STK32C, DLK2, SARAF, DNAJB12, EIF3C, PPARGC1A, KL, GSTP1, LCP2, HLA-F, C2CD4A, OSM, CTSH, CAB39, URM1, LDLRAD4, TBC1D3F, CPA5, PPIAL4C, CCL2, ZFR2, DNAH8, NOS2, SLC9A5, ASRGL1, RASL12, CCN5, ZFHX4, FOXF1, AMIGO1, NGFR, NEO1, PEX14, RASGRP2, CYTH1, CYP26B1, AKAP13, ZCCHC14, NKD2, PRKDC, TADA1, F2RL3, MACROH2A2, ARHGEF7, BARHL2, B4GALNT3, GRP, SPAG6, CCDC167, PARD6B, AQP12A, ARRDC2, RPP21, CXXC5, SCAMP5, HCN4, GTPBP6, FSCN2, ENO1, PF4, CYB561D1, RAB27B, PABPN1L, ADRB1, EN2, SATB2, SFXN5, RIPK4, MYL10, IGF2R, CYB5R2, GSE1, RASGRP1, SYNDIG1L, MESD, CD300A, ASB18, NIPAL4, RHOV, KRT38, SEMA3G, SYCE3, STOM, ONECUT3, SPNS2, FAM20C, CALHM3, SLC12A5, CYP19A1, FBXW7, CPN2, PAX2, GRB7, VSTM2L, GATA4, KCNB2, KIFC3, FEZF1, KPNA2, SSTR1, TTI1, FRAT2, MLLT6, TLL1, ZFAND2A, LRRC4B, WIZ, IGF2BP1, RUNX1, HSPB1, KRT18, ZBTB46, SLC30A4, CLNK, SCN8A, SREBF1, SH2D4A, GFPT2, CBFB, SP3, DIAPH3, HHAT, PRMT8, RP1L1, PRKACG, CDC14B, ZNF396, CSF3R, EFNA2, SP140, RORB, CPNE5, NBPF1, NR4A2, PDIA6, NES, KIF21B, FOXJ1, CHCHD6, RPUSD4, CHMP6, RTF2, GFRA1, CARD14, BCL2L11, CLPSL1, PALLD, MCHR1, BPI, LYPD1, FAM163B, PGS1, SOST, CHRM1, SH2D3A, TFF3, CEBPB, HTR5A, PDGFRA, RNF133, EGR3, LNX1, ADIPOR2, COL13A1, PKDCC, DUSP9, NTMT1, SERINC2, SNRNP48, TESC, CD8A, GPX8, GAD1, GGTLC3, DUSP12, PTGIS, KIF17, IL2RA, MAMDC2, CFAP95, PRR5-ARHGAP8, RPS24, ACAP2, BID, ZMPSTE24, COL1A2, KCNF1, SLC32A1, TPRKB, PRSS22, PDE4A, TRIOBP, SCRT2, COL27A1, KCNQ4, ZNF516, PHACTR1, LHX2, PHF7, TMEM65, KANSL3, PLEKHG1, TMPRSS6, KCNMB1, DUOX1, ADRA2C, TOMM20, EMX1, LHFPL7, RPTOR, LRP4, ARHGEF40, C5AR2, NDUFS7, SHROOM3, ISLR2, ETV3, IGSF3, ANKRD33, DUSP15, DHX15, OSR2, UACA, PSD, ADRA2B, BDNF, EXOC3, GMFB, ACSL1, SLC35B1, CTRB2, EXOC7, PRKCQ, DTX4, ASB13, ILDR2, EMILIN2, LGR4, RBFOX2, ZZEF1, HLCS, SPRED3, HLX, RGS3, ENTPD8, PITX1, CLIC6, DDOST, WSCD1, NTSR1, GOLGA7B, APOBEC3A, S100PBP, FEZ1, MFSD6L, GPRC5C, BSX, MYRF, EIF5, PKNOX2, FMOD, KIF18A, PDE10A, CD40, TMEM53, FBN2, CLEC3B, MAP1LC3B2, MUC22, APOB, CHSY3, SORL1, POMZP3, GDF7, JPH3, FBXL14, STXBP5, EBF4, PAM, RPS17, NUMB, GJA10, SH3PXD2A, PRSS16, RCN1, IL16, RAI1, ITGB2, KREMEN1, PTPN3, ABCG1, TCP11, MYB, MMD, RASGRP3, TENM3, TSTD2, CADM3, SNX3, ARHGAP27, ARF3, MAP3K1, APOBEC3H, SOCS3, NRF1, N4BP1, MARCKSL1, EDIL3, CCNH, RPS6KA5, PLEKHM1, PPP2R3B, ABCC3, RRAGD, TMEM235, RALB, ENHO, ZSCAN22, PINX1, ESRRB, IGFBP7, TCF4, KCNC4, RCOR2, GAA, TNFAIP2, CILP2, CKAP5, ORC5, OPA1, IGFBPL1, PPFIBP2, MATK, PDLIM2, ZBTB21, RAMP2, CSF2RB, CCDC124, EFHD1, CCNF, CNGB1, FOXL1, NR6A1, LPIN2, MITF, KCNH2, GPR153, CCZ1B, UBL4B, DMAC2, HOXB1, TFAP2A, SYNM, SYF2, PLRG1, SKAP1, WNT7A, HOXA4, CEP192, ABR, DLX1, SOX8, MEGF10, SYT3, CFB, SHROOM1, RUNX3, TMEM108, FRG2C, F7, SPX, ACKR1, RTN4RL2, OPRL1, CBR4, GPX3, ADGRL1, VAV1, HIF1AN, BARHL1, EOMES, ATXN2L, PCSK6, ZNF697, MKX, CNEP1R1, TRNP1, ANK1, ACP7, CPLX4, MISP, ODC1, FXYD7, RAB11FIP4, ENTREP2, KCNN3, CD4, CDKN2B, UMODL1, OLIG1, ZNF624, C1QTNF8, LDLRAD3, KDELR1, ZNF618, FAAP100, ZBTB44, DLX4, SLC35H1, PCBP3, GJB2, CHAT, NR4A3, KCNQ1, ZC3H12D, TNFRSF13B, ZNF572, CTPS1, CITED4, PKDREJ, AHCYL1, FKBP4, SLC4A4, TRIM28, NMNAT3, FLVCR2, PDE9A, SPNS3, ADA, GRIN2D, SLC2A4RG, SNAP25, AP4E1, PROP1, ATP6V1C2, FFAR2, JDP2, USP32, H2BC13, MUC20, PRELP, NKAIN4, MEOX1, RBM33, PIP5K1B, CORO2B, PTPRM, SLC12A3, CDCA7, RXFP2, NALF1, CALML3, OLIG2, GOLGA7, HOXA3, RAB44, KCNH4, HAAO, THBS1, NRXN3, KRTAP5-6, RBBP8, IL17F, PRMT2, CDCP1, ZNF423, SLC22A1, CFAP418, FKBP11, BCOR, SNCB, UBE3C, ANP32A, C1GALT1, ETV6, NAT8, RERE, TACC3, GADD45B, SLC52A3, SSTR5, DLL1, GHRHR, WNT10B, VLDLR, SNRPE, GNA13, CEBPD, SMAD6, PTPA, SORBS1, NOC2L, AQP1, MDGA1, WHRN, POU5F2, COL12A1, DAB2IP, SLCO2B1, RAB28, ZPBP2, CKB, BMF, PTH1R, LHX6, UBE4B, NPR1, TM6SF2, MARK3, LMO4, SYT5, ZGLP1, ZNF236, H3-5, CYP11A1, GRPEL1, EYA1, CRIP1, ATP2A3, NR2F1, NEDD1, GSG1L, HS3ST1, ALOX12B, KATNIP, PPARA, ZBTB45, ITM2C, PCMTD2, SIK1, KDM7A, ADGRB2, EPS8L3, SRP14, CYP26A1, LSR, SEMA7A, PPCDC, POFUT2, COL9A2, SLC19A1, GSC, SNRPA1, C1QB, CALM1, WNT1, ARHGAP45, LIMCH1, CX3CL1, FGF3, CCDC40, CSPG4, KIF1A, RGS19, GPR50, STX18, ACCSL, SLFN14, CCDC14, FOXB1, EMID1, RASGRP4, MPP2, MELK, NSD1, CEACAM21, CIMAP3, GGT7, CERCAM, NR2E1, COXFA4L3, FHOD1, TSLP, B4GALT7, CNN3, PAX5, FRY, ETS1, MUC2, FXYD5, CDKN2A, NKPD1, GNE, ALKBH3, ERC1, CCDC8, C5AR1, PDE8A, CDKN1C, NRXN2, VAX2, RTEL1, PRDM8, EIF6, KCNK3, VMA21, ZIC5, ZNF391, FOXA1, CHST12, PAX3, CES4A, PRR5L, RPS6KA3, ATF3, UBE2Q2, ZNF664, ALPL, HSD17B3, GCLM
